Paper: PMC10646502
Gene lists read by software from the paper's tables and supplementary files (Rummagene). Names were converted to human gene symbols, whatever the organism studied; row order is not kept.

Column: Table_1.xlsx-Table_S2-IBD-_RA-_and_SLE-associated_genes_from_GWAS_Catalog_04_11_2022
Caption: 1989 and 2021, being most of them (~88%) published between 2010 and 2020 (see **Table S10**)  Publications used for manual curation and construction of the SYSCID map  Click here for additional data file
Genes (774): ABHD8 ACAP1 ACO2 ACOX2 ACOXL ACSF3 ACTR1A ADAD1 ADAM15 ADAM30 ADAMTS6 ADAP1 ADCY3 ADCY7 ADGRL2 ADRA1D AFF1 AFF3 AHI1 AHNAK2 AHR AIFM2 ALDH5A1 ALPK1 ALPL AMZ1 ANK2 ANKRD16 ANKRD27 ANKRD44 ANKRD55 ANKS1A ANO6 ANO8 ANTXR2 ANXA3 AP5B1 APEH APOBEC4 APOM ARAP1 ARHGAP15 ARHGAP4 ARHGEF3 ARID3A ARID5B ARL15 ARMH4 ARPC2 ASAP2 ATG16L1 ATG5 ATXN1 ATXN2 ATXN2L BACE2 BACH2 BAD BANK1 BARX2 BCL2L11 BLK BLTP1 BLTP3A BOLL BRD2 BSN BTBD8 BTNL2 BUD13 BZW2 C10orf67 C16orf96 C17orf67 C1QTNF12 C1QTNF6 C1orf141 C2 C3 C4B C6orf47 C9 CACNA2D1 CAMK1D CAPZB CARD9 CARMIL1 CASP10 CASTOR1 CAVIN1 CBLC CCDC146 CCDC38 CCDC88B CCHCR1 CCL20 CCND3 CCNG2 CCNY CCR3 CCR6 CD226 CD244 CD28 CD37 CD40 CD6 CD80 CD96 CDC14A CDC27 CDC37 CDC42EP3 CDC42SE2 CDH1 CDH13 CDH18 CDH23 CDH3 CDHR5 CDK5RAP2 CDK6 CDKAL1 CDKN1B CDYL2 CELF2 CELSR3 CENPU CEP43 CEPT1 CERCAM CFAP20DC CFAP263 CFH CHD5 CHD9 CHIA CHP1 CHSY1 CIITA CIMIP7 CLCA2 CLEC16A CLN3 CLNK CLYBL CMC1 CNTNAP2 COBLL1 COG2 COG6 COX19 CPA4 CPEB4 CPNE5 CPXM2 CRB1 CREBL2 CREM CRTC3 CSF2RB CSK CSMD1 CSMD2 CSMD3 CTNNA3 CUL1 CUL5 CXCL13 CYCS CYP21A2 CYRIB CYTH1 DAB2 DAD1 DAG1 DAP DAP3 DAPK2 DARS1 DDA1 DDO DDR1 DDX6 DENND1A DENND1B DGKQ DLG2 DNASE1L3 DNMT3A DNMT3B DOCK7 DOT1L DPF3 DPH5 DPP4 DRAM1 DRC5 DSE DTNB DUSP16 DUSP29 EEF1AKMT2 ELF1 ELF3 ELMO1 ELP3 EMCN ENOX1 EPDR1 EPHB4 EPHX1 ERAP1 ERAP2 ERBB2 ERGIC1 ERICH1 ETFA ETS1 ETV3 ETV7 EVI5 F5 FADS1 FADS2 FAM107A FAM171B FAM177A1 FAM193A FAP FAS FBLN1 FBN2 FBXW8 FCGR2A FCGR2C FCHSD2 FCRL3 FCRL5 FEN1 FERMT1 FLACC1 FLI1 FLT3 FMN2 FNBP1 FNDC3A FNIP1 FOSL2 FOXO3 FOXP1 FRMD4A FTO FUT2 GABBR1 GABBR2 GABRA5 GABRB3 GABRR2 GAL3ST2 GALC GALNT12 GALNT18 GALNTL6 GATA3 GATD3 GCH1 GCKR GDAP1 GFRA1 GLT1D1 GLYAT GMCL2 GNA12 GPC5 GPR137 GPR141 GPR18 GPR183 GPR19 GPR35 GPR65 GPSM1 GRB2 GRID2IP GRIN3A GRM5 GSAP GSDMB GTF2H1 GTF2I GTF2IRD1 GYPC HDAC7 HDAC9 HECTD4 HGFAC HHAT HIP1 HIPK1 HIPK2 HIVEP3 HLA-A HLA-B HLA-DMA HLA-DOB HLA-DPA1 HLA-DPB1 HLA-DQA1 HLA-DQB1 HLA-DQB2 HLA-DRA HLA-F HORMAD2 HSD17B4 HTD2 HUNK ICA1 ICAM3 ICOSLG IFIH1 IFNGR2 IKZF1 IKZF2 IKZF3 IL10 IL12RB2 IL17REL IL18R1 IL18RAP IL19 IL1R1 IL23R IL26 IL27 IL2RA IL2RB IL33R IL6R IL7R ILF3 IMPG2 INAVA INKA2 INSL6 INTS11 IPCEF1 IPMK IQGAP1 IRAK1 IRF1 IRF5 IRF6 IRF7 IRGM ITGAL ITGAM ITGAX ITLN1 JAK2 JAZF1 KALRN KAT2A KCNN2 KDM4B KDM4C KEAP1 KIAA0319L KIF21B KIF26B KIF5A KIFAP3 KIT KIZ KLF12 KSR1 LACC1 LAMC2 LAT2 LBH LCP1 LEF1 LITAF LMNA LPP LPXN LRRC18 LRRC8D LRRK1 LRRK2 LRRTM3 LSAMP LSP1 LTBR LURAP1L LUZP2 LY75 LY75-CD302 LYST MACIR MAGI1 MAGI3 MALRD1 MAML2 MAP3K14 MAP3K8 MAPK14 MDGA2 MECOM MECP2 MEFV MFHAS1 MGAT5 MICA MIEN1 MLN MMEL1 MMP24OS MRPS18A MRPS18B MSH5 MSI1 MSRA MST1 MTF1 MTG1 MUC19 MUC22 MYO16 MYO5C MYRF N4BP1 NAALADL2 NAB1 NADSYN1 NAV1 NAV2 NCF1 NCF2 NCF4 NCOA2 NDFIP1 NEBL NECAB2 NEDD4L NEGR1 NELL1 NFATC1 NFKB1 NFKBIE NFKBIZ NIN NKD1 NLRP1 NMNAT2 NOD2 NOS2 NOTCH1 NOTCH2 NOTCH4 NPEPPS NR4A3 NR5A2 NT5C2 NTNG2 NUDT15 NUP88 NXPE1 OAS1 OPCML OR4A15 OS9 OSMR OTUD3 OTUD7A OVOL1 PADI2 PADI4 PAPOLG PARK7 PCDH15 PCSK5 PDCD5 PDE10A PDE1A PDE2A PDE3A PER3 PHACTR2 PHACTR3 PHF19 PHLDB2 PHRF1 PITPNM3 PKD1L3 PKIG PLA2G4A PLA2R1 PLAT PLAU PLCG2 PLCL1 PLCL2 PLCXD2 PLD2 PLD4 PLXNA4 PNKD PNP POM121C POU5F1 PPARD PPIL4 PPP1R10 PPP2R3C PRDM1 PRDM10 PRDM16 PRKCB PRKCH PRKCQ PRKG1 PROCR PRORP PRPF18 PRPS2 PRR12 PSMA4 PSMB9 PSMG4 PSORS1C1 PTGIR PTK2B PTPN11 PTPN2 PTPN22 PTPRC PTPRD PTPRM PTTG1IP PUS10 PUSL1 PXK PYGO2 R3HCC1 RABEP1 RABGAP1L RAD51B RAP1A RAP1GAP2 RARB RASGRP1 RASGRP3 RAVER1 RAVER2 RBFOX1 RCAN1 RDX REL RERE REV3L RFT1 RFX6 RGL1 RGS14 RGS22 RIC8B RIN3 RIPK2 RIT1 RIT2 RMI2 RNASEH2B RNF19A RNF220 RORC RPA3 RPL37A RPP14 RPS20 RPS6KB1 RREB1 RSPH3 RSPH9 RSPO3 RTEL1 RTF1 RTKN2 RUNX1 RUNX3 SAMD9L SATB2 SBK1 SBNO2 SBSPON SCAMP3 SCAMP5 SCARB1 SCN10A SCUBE1 SDF2L1 SEMA6D SETD1A SEZ6L2 SFMBT1 SFTPD SGCZ SH2B1 SH2B3 SH3PXD2A SHC1 SHROOM3 SIGLEC5 SIRAL2 SKAP2 SLAIN2 SLAMF8 SLC12A1 SLC15A4 SLC16A10 SLC17A2 SLC22A23 SLC22A4 SLC29A3 SLC39A11 SLC44A4 SLC5A11 SLC60A2 SLC68A1 SLC6A11 SLC6A16 SLC9A8 SLC9A9 SLCO1C1 SLIT1 SMAD3 SMC1B SMG7 SMTNL2 SMYD3 SNAPC4 SNRPF SNX20 SORCS2 SOX5 SP140 SPDEF SPIN3 SPMIP7 SPPL3 SPRED2 SPSB1 SRCAP SSBP4 ST8SIA4 STAG1 STAT2 STAT3 STAT4 STIM1 STK11 STN1 SUFU SULF1 SUOX SWAP70 SYN3 SYNDIG1L SYNGAP1 SYNGR1 SYNPO SYSRN SYT1 TAB2 TAOK3 TAP1 TAP2 TASL TBC1D5 TC2N TCF4 TCP11 TEAD2 TEC TENT4A TERT TET2 TET3 TGFA THADA TIMMDC1 TLCD3A TLR4 TM9SF4 TMBIM1 TMC2 TMEM116 TMEM151B TMEM179 TMEM187 TMEM235 TMEM258 TMEM39A TMEM86B TMEM87B TNFAIP3 TNFRSF13B TNFRSF1A TNFRSF6B TNFSF15 TNFSF4 TNIP1 TNIP2 TNPO3 TNRC18 TNXB TOM1 TOX3 TP63 TP73 TPCN2 TPD52 TRAF1 TRAF3 TRAF3IP2 TRAP1 TRHDE TRIM15 TRIM31 TRIM49 TRPM3 TRPS1 TSBP1 TSLIG3B TSPAN14 TTC33 TTC34 TUBD1 TXNDC11 TYK2 UBAC2 UBASH3A UBE2B UBE2L3 UMAD1 USP15 USP18 USP8 VPS37C VSTM2B VSX2 VWA7 WDFY4 WDR27 WNT16 XKR6 XRCC5 ZBTB16 ZBTB38 ZDHHC23 ZFP36L1 ZFP90 ZGPAT ZMIZ1 ZNF175 ZNF300 ZNF366 ZNF595 ZNF679 ZNF76 ZNF804B ZNF831 ZPBP2 ZSCAN23

Column: Table_1.xlsx-Table_S3-IBD-associated_genes_from_GWAS_Catalog_04_11_2022_on_map
Genes (45): AHR ATG16L1 BANK1 CARD9 CCL20 CD28 CD40 CDC37 CDH1 CREM CYTH1 DNMT3A ETS1 FCGR2A FOXO3 FUT2 HLA-DRA IFNGR2 IL10 IL12RB2 IL1R1 IL23R IL2RA IL6R IL7R INAVA IRF1 IRGM JAK2 NFKB1 NOD2 NOS2 PRDM1 PTPN2 PTPN22 PTPRC RASGRP1 RORC STAT3 STAT4 TCF4 TLR4 TNFRSF1A TNFSF15 TYK2

Column: Table_1.xlsx-Table_S4-RA-associated_genes_from_GWAS_Catalog_04_11_2022_on_map
Genes (53): AHR ARAP1 ATG16L1 BANK1 CARD9 CCR3 CCR6 CD40 CDC37 CREM CSF2RB CXCL13 DDR1 DNMT3A DPP4 ETS1 FAS FCGR2A FUT2 ICOSLG IFNGR2 IL10 IL12RB2 IL1R1 IL23R IL2RA IL6R INAVA IRF1 IRGM MAPK14 MEFV NFKB1 NOD2 NOS2 PADI2 PADI4 PRDM1 PTPN11 PTPN2 PTPN22 RASGRP1 REL RORC SLC16A10 STAT3 STAT4 SYNGR1 TLR4 TNFRSF1A TNFSF15 TNFSF4 TYK2

Column: Table_1.xlsx-Table_S5-SLE-associated_genes_in_GWAS_Catalog_04_11_2022_on_map
Genes (35): AHNAK2 ATG16L1 BANK1 BCL2L11 CARD9 CD40 CD80 CSK ETS1 FCGR2A FLI1 FUT2 HLA-DRA IKZF3 IL10 IL12RB2 IL23R IL2RA IL6R IRF1 ITGAM ITGAX JAK2 NCF1 PRDM1 PTPN11 PTPN22 PTPRC RASGRP1 STAT3 STAT4 TNFRSF13B TNFSF15 TYK2 USP18

Column: Table_1.xlsx-Table_S8-IRF3_Target_genes_according_to_Dorothea_s_TF-TG_network_confidence_A_to_C
Genes (74): ABCA7 ABCB9 ABHD2 AKAP8L ANKRD23 APOBEC3C APOBEC3D APOBEC3F APOBEC3G ARL16 BABAM1 BCAS3 BST2 CCDC61 CCL5 CDCA3 CEP131 CLK3 CNOT3 CNPY3 CRAMP1 CREB3L4 CXCL10 CYTH2 DCAF15 DDX39A ERCC2 FBXO24 FOXK2 GLCCI1 GPR108 GTF3C5 GTPBP6 H2BC5 HGS IFNA1 IFNB1 IFNL1 IRF7 KCNAB2 KMT5A KMT5C LMBR1L LRRC45 MATCAP1 MED24 MVD NARF NUBP2 PABPN1 PHPT1 PRPF31 PURA RAB11B RAB4B RFX1 RHPN1 RPL18A SHARPIN SLC25A28 TCF3 TEPSIN TMEM160 TMEM161A TMEM94 TPCN1 TRAF2 TYK2 WBP1 XRCC3 ZNF574 ZNF691 ZNF775 ZNF875

Column: Table_1.xlsx-Table_S9-IRF3_Target_genes_according_to_Dorothea_s_TF-TG_network_confidence_A_to_C_in_DEGs_list
Genes (14): APOBEC3C APOBEC3D BABAM1 CCDC61 CCL5 ERCC2 GTPBP6 PRPF31 RHPN1 RPL18A SHARPIN TMEM160 TPCN1 ZNF574
